Gene lists read by software from the paper's tables and supplementary files (Rummagene). Names were converted to human gene symbols, whatever the organism studied; row order is not kept.

Genes (1826): NUBP1, FN1, NCLN, GUSB, CAPRIN1, TAPBP, CPOX, TNKS, MPP4, TEC, KAT2B, MCM3AP, KCTD5, BCL2A1, FCHSD1, MAPKAPK2, FOXN3, GPER1, CNOT2, ETS2, MARS2, KMT2E, SCPEP1, MSH2, LAMP1, EIF2S1, MRPL45, MAP1A, PFKL, WDR45B, CRYGS, ARHGEF12, PREP, BTG2, SF3A3, CCNL1, COQ7, MID1IP1, RASSF2, PXK, ICOS, PTN, FBXL12, SEPTIN6, PRIM1, ASF1A, NSD3, EPC1, CUEDC2, PROKR2, COMMD4, TXNL4B, SNRPB2, THAP9, PTBP1, ADSS2, IL10RB, ATP1B1, CAP2, TCF7, TYRO3, COL21A1, SSR1, USP9X, SH3BGRL, PSMA3, LAMTOR3, XPO6, KNSTRN, TRAF2, HMGXB4, GFUS, NRAS, APBB1IP, CKMT2, RRP12, PEX16, MYDGF, LSM10, UBR7, MED1, SDHAF3, ARK2N, PHF14, ANKRD11, LPAR4, C18orf21, AAR2, EIF2B3, ADIPOR1, COPS3, ALAS1, SON, SAMSN1, PALD1, RAG2, PTER, CNPPD1, SLC30A5, FAM193A, MCRS1, TAB1, ITPR3, PSMG1, CD74, FKBP5, HTATIP2, MAMLD1, ARHGAP15, USP18, WNT2, ANK2, LHFPL5, PI4KA, MRPL37, KIF20B, DMAC2L, SRSF1, CCL3L1, PITPNM1, GMPS, ALDH4A1, CHCHD6, RIOK1, NPEPL1, MALSU1, PPP1R3B, PPP6C, RPGR, LIMS1, DOT1L, HIBCH, PRDX6, P4HB, TAF15, CHST13, TFG, GDF9, PPRC1, THRAP3, CD28, SLC22A3, ATP1A4, AGFG1, RTRAF, RAI2, MRPS22, MYH7B, ANAPC16, SAT1, ENOX2, POLR2J, EHMT1, PFN2, CDH2, IMPDH1, CD226, SENP5, ARMC7, TXNDC15, ISCU, RAB3IP, MRPL18, FCF1, TIMD4, STAU1, PEPD, RNASE3, ETNPPL, TNS1, ANKMY2, HAGH, POR, RPL9, BLNK, ZBTB43, RPN1, ACBD3, MLF2, MAML3, ARPC2, POLR3H, PPP2R5A, GPR174, NUP35, FAM32A, CAVIN2, DENND1A, LSP1, CPNE8, NEIL1, H2BC21, SNX14, ANKRD10, ATP11B, ZCCHC14, CCNB2, CYFIP1, CNDP2, NOL7, ALDH7A1, KCTD10, PSMF1, DMAC1, UNC93B1, KIF13B, FBXO28, SPTB, PANK1, CLASP1, NID1, MAN2A2, ZFYVE27, ACOX1, ETFDH, ERCC3, AAAS, ASL, SURF2, SERINC5, CNN3, P3H3, CALD1, PTP4A1, PIGS, NDUFB8, JAM2, STAT5A, GFPT1, NACC2, IP6K1, CCDC174, SOCS2, TAF12, RAB5A, SET, EIF3L, TSG101, KIF9, IRF7, ATP6V1A, USP19, SCUBE2, WBP1L, RBM15B, ILK, CBL, PHF7, COX7A2L, PPBP, FAHD2A, CHUK, SUMF2, CASQ2, ATP6V1G3, SAP18, BMP2, SMARCC1, COPG1, ARFRP1, TUBG2, SDCBP, DCK, CCN4, SYAP1, HNRNPA0, TRPC1, MRPL44, PKLR, KLHL18, ACP1, PIP4K2A, SLC43A2, ELF1, TRAK2, SULF1, DDX50, TPMT, RPP38, POLL, NUP205, ADAMTS18, IL1RN, UGT1A1, FAAH, RAPGEF2, STK16, CCNY, PCDH9, ADAM9, TNFSF10, FAM20A, LGTN, CEPT1, CNOT1, SAFB, SUFU, TPX2, WDR3, SENP8, ALOX5AP, ARCN1, CRLF3, BMP6, ENO2, PSAP, TIAM1, CIAO1, TBC1D12, CSRP2, ATP5PO, IL10, IL2RG, IL20RA, RNF126, BLVRA, TKT, ST14, DNASE2B, LAMB4, TNRC6C, HOXB4, DTYMK, ARFGAP2, CEP41, UBE4A, ELF2, CFAP410, BRD2, EIF4G1, UBA5, NUP50, LDHB, FRMPD4, NEK7, TRAM1, AKR7A2, TIMM21, CLDN9, TRAPPC3, POMT2, RPF2, SLC2A6, CTNNBL1, RAB39B, TAGLN, B3GALT2, WDR43, CSNK1E, ATP6V1D, DRC4, DAB1, ZYX, KIF4A, TOB2, EIF2AK3, TRNT1, CLYBL, NBL1, PSMB1, DDX3X, STAT1, GUK1, PNRC1, EDEM1, KRT5, HLA-DMA, ADGRV1, NDUFS3, IRAK2, GOLGB1, PEX5, ZRANB2, PTPN7, TMEM260, YME1L1, SLCO2A1, RNF20, RAMACL, TPT1, IL17RA, RGS2, IRAG2, TRIP4, HDAC4, MED30, FKBP8, NPM3, BECN1, CENPC, PGGT1B, PCNA, AFG2B, CENPM, TLR3, ZBTB17, YWHAQ, CCT6A, SLC4A2, BDH1, COBLL1, OASL, TAF5, DEPDC5, ZBTB21, LDLRAD4, AFG3L2, HAUS2, MTM1, NREP, BBS4, HDAC8, CAMK2G, LZIC, ATRAID, SLF1, ERLEC1, SLC19A1, CAB39L, TMPRSS5, RRM2B, MEMO1, NECTIN1, MEP1A, PLAU, IRAK4, OAT, RGS9, U2AF1, NUP58, SLC16A2, MAST3, RPA1, ZNF608, FTSJ3, ZDHHC7, SURF1, ZW10, ACBD5, MED21, OIT3, SCRIB, MRPL34, RRAGA, RHOT1, COPS4, FGB, GPM6B, TXN, MNT, SIPA1L1, CYP1B1, NAPB, EXOSC3, IFI35, RSBN1, HSPA9, RPN2, JAG2, SYNE1, IPO13, CREBBP, IL6ST, NAA16, RABGGTB, PTPRZ1, RARS1, ACOT8, CHST10, CIZ1, MBTPS1, FHL2, SUMF1, SNRPB, RMND1, HMGN3, LTO1, MCM8, EIF4EBP2, USP8, RABEP1, PBX4, TAF13, SEC11C, COLEC12, KLHL6, B4GALT7, PPIH, EPHA4, TARDBP, TMEM38A, PSMB3, TM9SF2, SLC30A4, DSN1, EFHD1, RNF13, MAP3K2, MOSPD1, ZDHHC14, CHCHD2, DBNDD2, JUN, BCL11A, LIG3, SLC35B1, MANBAL, RASL11B, MRPL2, BRI3BP, PPP1R12A, RNF122, ACAP3, CNOT11, MYO5A, ARHGDIB, INSIG1, RIPOR2, TLE4, UBC, TOX2, ARHGAP10, PSMC3, CDK6, TSNAX, CCL19, MPST, TAF11, AIMP1, DDRGK1, ZNF423, DENND2A, PGM1, SYN3, MIF, RBM19, RUNX1, MED13L, CES1, SNX3, DPP8, DNASE1L3, AKIRIN2, NOAZFP, MAN1C1, B4GALT3, NDUFA10, TBCD, DERA, FLCN, MCUR1, SEC31A, MOB3C, NCOA4, IPO8, RPL4, PAPOLG, MSN, PSMB2, RNLS, BTN1A1, ATG16L1, PUDP, FNBP1, TAF5L, DHODH, DHCR24, RBBP7, SLC2A1, E2F7, NOTCH3, ACAA1, LRPAP1, AKAP1, FADS6, POLB, LIMK2, SNW1, NT5C2, GCLM, COL4A6, ALPL, DUSP22, CPD, CDCA4, NARS1, SLCO2B1, PDCL3, ARHGAP26, CDKN3, FRS2, XAB2, SSR3, MYG1, ATXN7L1, MSTN, ELMO1, TLR6, UTY, NCAPH, SLC35C1, KCNRG, GLRX, NTS, BMP4, HEXB, FGFBP1, CXCL12, ZDHHC13, IPMK, KLF5, GSTO1, NME1, PRPF4, RFC3, FOXE3, ASB2, GTF2A2, THOC5, DHX38, RBM6, SNX11, FBXO34, RCL1, XPOT, SLC29A1, PSMD9, ARNT, KCNAB1, ABRAXAS2, SUPT20H, NUDT2, SKA2, HEMK2, TSSC4, DNMT3A, VEGFA, DNAJC14, MSH4, PDGFRA, COPS8, CHKA, UPF1, POMP, TENT5C, EXOSC2, THAP7, CD4, MVP, SIAH2, PTPRD, HEMK1, ANXA5, GNMT, RPP30, NFKB1, SLC25A1, CDCA2, ABRACL, PAFAH1B1, PSMA7, ASCC1, TEX10, POLR2C, SGCB, MRPL24, PSIP1, FAM3D, PIGC, CTSG, THAP12, NSMAF, ABCC10, PRADC1, SKIL, BET1L, P2RX1, FBXW11, SCFD1, ARL3, FURIN, RAMP2, KCNE3, PRDM11, PPP1R8, GDPD2, RMC1, PRDX4, GRIA2, COL4A1, DRG1, FGFR1, KLHL9, SP1, PSMA4, HERC3, UQCC1, GOLGA7, DNM2, MAK16, STRAP, MTMR9, PRPF8, HSPA14, XPO7, PIGM, CD164, RRAGC, NUCLEOLIN, RARRES2, ASAH1, CTSB, SLC22A7, SEC13, PARP14, TRMT10C, FEN1, GUCY2C, EIF4EBP1, FADS1, RGP1, TWNK, MBP, UACA, DPP7, ZBTB16, OAZ1, SNX25, EIF2B5, KCNJ8, JARID2, SUPT5H, EEF2K, ANGPT2, TSPAN1, RPLP0, ILF2, ADRM1, CCT4, TRMT2B, MED12L, CCNI, ZXDB, CTBP2, PHKA1, GPR39, GUCA2A, SNRNP200, MAPK14, PRDM2, COTL1, MRPL51, SH3BGRL3, FPGS, HRH2, CETN2, STOML1, IK, MRTFA, PIK3R5, SEC23A, CCT7, SOD2, SNX10, SLC7A5, KCNG2, RGN, TOE1, SRSF7, TNFRSF11B, CXXC5, SUSD3, FOXN2, NTAN1, TNFAIP2, VPS72, BRD3, ATP6V0B, TUBD1, NPM1, AKAP9, PTGES2, XYLT2, MAP2K1, PPP2R5C, LY6E, SLC41A1, RAE1, CD2, QTRT2, VAV1, ASH2L, DERL1, NFIB, ANAPC2, FUT6, NLK, SLC39A9, SNAPC4, FBXO21, EIF2AK4, NDRG1, BGLAP, TMED5, PIK3CD, ATP5PB, EEF2, TPM1, IL18, BATF, PRKAR1A, EIF1AX, NUDC, SCOC, GLG1, LDHA, STK10, FKBP3, DDX49, VCP, BCCIP, SOX13, TIAL1, IFI30, TBX21, GNPNAT1, LCT, MGP, SYCP3, USP11, TTYH3, KCTD2, PNISR, DIDO1, CTH, FBXL5, RPL13, H3C14, IL12A, JPT2, ATRN, SLC12A1, ANP32E, OLFML2A, DUSP5, TRIM50, SNX1, EIF3H, SELP, ZBTB6, MRPL12, SRI, IVNS1ABP, FAM120A, TMEM60, AP1S2, MGAT5, CABP1, COG4, ACADL, ADPGK, RRM2, EIF3A, SHTN1, PCBP3, MRPL23, LAPTM4A, OGT, CCL20, NDUFA2, VTA1, TCF7L2, SMARCA4, GRIK2, PLIN2, TBL2, MCOLN1, CDADC1, ARHGAP18, EHD2, ZFYVE19, NUDT21, LBR, POFUT4, SLC28A2, IGSF3, FBXO9, CYB5A, TRAF5, KPNA3, ATP10B, MCM2, CLIC2, SPAG9, POLR2B, TOM1L1, TXNRD1, NIT2, CLIC5, PLEK2, ALYREF, NFU1, NRF1, CLNS1A, EXOSC7, GALM, DECR2, GREM1, DAP3, GSK3B, SLC8A1, STK17B, GMDS, MRAS, PEX6, SOCS1, CPXM2, CA5B, EMP1, PARK7, P2RY1, SEC22A, XBP1, RASA3, MACF1, USP14, PIGV, PACSIN3, CDKN2C, IDH3B, TMEM39A, TGFBI, MGST1, BOD1L1, RNF111, SLC33A1, CLDND1, HPSE, MAPRE2, KRT15, PML, ZNRF1, CXCL8, ATP7B, CD1D, DDX17, KLC1, PIGQ, CDH3, C8A, BMP5, PIK3R3, SEC62, TRAF3, SRGAP1, HADHB, DEDD, RACGAP1, CAPZA1, ENDOG, KLHL15, NCOR2, OAZ2, PTPRC, LAMA3, TTLL4, FCGR1A, ANXA6, NIFK, PIGX, AK2, STX3, HIPK1, PTGDS, GSDME, JMJD1C, RCAN3, HNRNPM, ERG28, TMF1, L3HYPDH, HDLBP, ZMAT2, SF3A2, BAG2, MAP3K7, ENPP4, PSMD3, PIKFYVE, ACACA, DSEL, EEF1D, XPO1, KDELR3, PMPCA, TXNL1, ITGB1BP1, EFR3B, RBL1, PRPSAP1, DGKH, RNF19A, MX1, CTNNA2, TXNDC5, SOD1, NR1H3, TRPC6, JCHAIN, GIGYF1, PTDSS1, LSM4, TNFSF8, ZFAND5, LAPTM5, EIF4A3, NUP107, PGD, BMP1, ASPSCR1, ZNF76, ALG9, MIB1, EBF3, PCYOX1, ATP6V1E1, ZBTB1, MRPL28, ZNF326, MRPL1, SCAPER, SRPK3, PRDM4, MYC, CERS5, NFE2L1, ZFP64, USF1, CTSS, FBXO5, ACAT1, ACTR10, ELF3, ITPKB, PSMA5, FOCAD, EXOSC9, PRDX1, OSGEPL1, SPG21, PHF8, MPP1, CAPN1, STK3, MAN1B1, DNAJB12, AKAP13, EIF6, RBM39, FCHO2, EIF5A2, CHD9, PIGT, MYLK, RTF2, EZH2, ASB7, SF3A1, HLA-DRA, SNAPC3, EMC7, MAPT, CCND3, PGR, VPS45, PMPCB, PSMA1, RPS10, P2RY10, HSPA8, NOS1, KHDRBS1, EIF4EBP3, RBM5, JPT1, RABGAP1, RAB5IF, PAK4, MANF, COL5A1, MOV10, STX8, PRDX3, SPR, RLF, SH3GLB2, DDX20, ABHD5, TRPC4AP, COL2A1, PLS1, JCAD, PIGP, PTTG1, AGO4, GARNL3, ZDHHC9, KCTD12, INPPL1, PLSCR1, USP10, WSB1, PCYT2, STT3A, DHX15, POLE3, CNTF, RBL2, ADH5, MED9, ADA2, RAB11B, GTPBP1, MMS19, CRTC1, ADSL, HELLS, SRP9, UHRF1, DDB1, MR1, WWOX, CLDN5, MGAT4A, KLF3, DDT, AXL, PPIE, ITGB5, PPIC, NFYC, CORO7, BIRC5, PIGW, PASK, TIMP3, LPAR5, NOG, PLCD1, SRRM1, PTPRE, SPTSSA, DDOST, ARL6IP5, PIM1, AKAP8L, C7, RARRES1, IRF1, GDF2, GATD3, FBXW10, ARHGEF39, PRPF19, ATP2A2, GSKIP, GBGT1, SLC22A13, SLC38A2, IL4R, NCF1, IFNGR2, KIAA0930, MCF2L, SRSF5, ARPC1A, MYEF2, MTMR4, MORC2, TSPO, FGD3, NDRG3, GTF2E1, TRIM25, AHNAK, SRPRB, ING5, AADAC, ATG4B, RPIA, GRIP2, RAD51B, MED19, DPYSL4, PTPN1, IL4, PIGR, NIPSNAP3A, CD79B, POLR2E, ITGA8, SERINC3, ARVCF, CUEDC1, SMYD2, LSS, GTF2H3, ECE2, ITM2A, TMEM183A, ACTN1, COL3A1, UBXN4, SVEP1, ACSL4, NUP214, TRIM37, ENAH, IARS1, ZFAND6, PHKG1, GOLPH3, KLHDC3, SF3B1, BIRC6, NDUFA5, NCDN, VRK3, GDI2, AFF1, ACTR1B, PEX12, OSER1, TWSG1, EXOG, DUSP15, PIK3AP1, OLFML3, NASP, AHSA1, ASXL2, VCL, HHLA2, SDAD1, BLM, PSMD1, P4HA3, IL2RB, STMN1, GNL3, BYSL, GBP1, OVOL2, ATP5PD, SPTBN1, B3GNT7, ATP6V0C, VRK1, CKB, BCL2L14, PLEKHJ1, STMN3, ABCC11, ODC1, SPINK5, ACP6, CTTN, FLNA, GZMM, TSPAN3, CELF2, SERTAD2, NFE2L2, DNAH1, CCNDBP1, GFI1B, HPS1, RFC2, FLII, BMP10, ZNF148, CYTIP, TMEM18, ORMDL1, EIF3F, IRF4, EXOC7, SEC24D, DNPEP, NUBP2, ARPC3, TP53RK, UGP2, FRRS1L, DCLK3, LARS1, SINHCAF, ELOA, EAPP, MAD2L2, TGFBR2, CD93, ARPC5L, ZNF585A, TACC1, GMNN, UTP14A, CRIP2, ABCA9, PHACTR2, PES1, MGAM, KAT7, AGA, NFKBIZ, RETREG2, IRF6, DNAJA2, HSD11B1, PPP1CC, POLK, FMNL3, AHR, CTPS2, GATA2, TCERG1, PSMC2, TENT5D, MTRR, PGK2, CLDN2, APOA1, FABP5, STX2, NQO2, MFSD1, PITPNB, OSTF1, SUGT1, VPS13D, SMC2, DNAJA3, DNTT, RPA2, PSMD13, SELENBP1, CIB1, FOXO3, NHERF1, GNG2, NFKBIA, NMRK2, LUC7L2, LGALS2, HRAS, AP5M1, PPFIA3, AMY2A, CLN5, COPA, CST3, COX6A1, ZFYVE26, VIM, DNAJC3, CLK2, WBP2, MPC1, DFFB, GRK7, CCAR1, BRDT, TMEM230, FAF1, THBS1, MKRN1, TSN, MYO9A, EI24, TRPM6, ARG2, PAICS, INCENP, RCHY1, RHEB, IFNAR2, AP3D1, FEZ1, DPM1, CCT5, VDAC1, ESD, TGM4, COL6A1, PRKCD, ADK, RAD21, TGFBR1, RALBP1, AP2S1, ARHGAP25, CMTM6, CSNK1G1, MAD2L1, SPINT1, YIPF3, PPT1, UCK1, WDTC1, TBCA, C1QBP, TIA1, TBP, MAP4K3, TMEM35A, NRP2, RAB9B, TPD52, XRN2, PDLIM4, ASB8, ATF6, LSM5, ARIH1, TPR, ASXL1, PGM3, BFAR, ARL1, LCAT, GAPDH, PSMB7, XCL1, KIF2A, RB1CC1, ZAP70, DHX30, MRPL53, BAK1, BUB1B, IL6, ATP5ME, SAMHD1, ATIC, MARVELD2, ANP32B, RPL12, SLC2A5, TSPAN8, CCNH, NBEA, IRF2, CTNNB1, SYNJ2, CARD9, CTSH, GET4, TAF1B, VPS18, IL16, FLOT2, ADRB2, ACVR1, RHOH, CORO1B, CHD5, FDPS, VMA12, CD44, STXBP5, SLC31A1, AP2A1, PRXL2C, ERO1A, BMAL1, MPPE1, ATP5F1C, GRP, PLK4, NOLC1, AUP1, CAPN10, ST7L, PTGS1, UBXN6, PMEL, MNAT1, SEMA5B, SELE, SCAF4, UROD, DDX51, SNAPC5, PTAR1, PCDHGC5, CSRNP1, PTPN11, REEP6, ZNF398, PSMD12, CTNNBIP1, CYTH4, CIMAP1A, IGF1R, NONO, PLAGL1, CLU, CTSA, SCARB2, ZNF207, TNFAIP8, PDSS2, SNCG, RAD51C, NAXE, CLSTN1, SEPTIN8, LDB2, ASB6, ZNHIT3, RAP2A, GLOD4, DIAPH2, DNTTIP1, BZW2, COX4I1, TOM1L2, AP4B1, MUTYH, NXN, UBN1, ANXA2, CMTR1, CPA2, EDEM3, ERP44, GPSM2, TMEM41A, PSTPIP1, UBE2V2, HNRNPDL, SMU1, CPSF3, BLMH, FBXO2, TIMM10B, COL1A2, API5, PTTG1IP, MED17, ZMYND10, TMEM42, MRC2, OGDH, SGTA, RNASEH1, CALML6, DCAF4, FLT3, ATP5F1B, FBF1, PTK2, MPLKIP, MAP4K4, MYD88, BZW1, UCHL5, ARHGAP21, GTF2B, SYNRG, WDFY3, MBNL3, CX3CR1, SLC8B1, SMPDL3B, MAGED2, CTSZ, CMTM1, MMP9, AAMP, KRTCAP3, SATB2, BCL2L12, CD36, LEMD2, HAND1, SNTB1, CPM, GPHN, AASDHPPT, RPL6, RRAGD, AMFR, MAP3K14, HCLS1, DUSP23, SFSWAP, MYO1E, GTPBP4, EIF4E, RNF38, VGLL1, LAMC3, THUMPD2, NIF3L1, NDUFA7, FERMT1, PRCC, PPIL2, LEF1, TREX1, NEDD4, TRMT1L, CDH17, TMEM59, NDC80, RARS2, TOP1MT, DDX1, MYL3, GPI, RNH1, PTP4A2, ERP29, ORC1, SIN3B, CHEK2, PYGB, TIMM50, MED7, RMI1, CACNB2, SSRP1, RBMX, SPP1, SH3BP2, SSB, ACTR5, POP5, ECI1, CEBPG, HMGCL, SFRP2, DVL1, RAP1GDS1, CST7, DOCK6, CLDN1, AHI1, ID2, STAG3, IFRD1, TBC1D7, RANBP6, SSR2, CTIF, PPM1G, CREB3, FHL3, POLR1C, NIBAN2, STRBP, IREB2, RPS3, ANLN, LMNB2, USP7, RFC4, RPLP2, MRPL10, RANGAP1, SDC4, MARCO, AP3M2, ATG3, GRK4, BUB3, GPR171, GRAP2, BRD4, ARHGAP19, NIPA2, PARP1, HNRNPU, HMOX1, DTX3L, SUGP1, CXCL14, CARD11, COG2, OBI1, S1PR4, SPTA1, MTSS1, BAMBI, HMBS, SNX17, PABPC3, INTS15, OSBPL2, MBD6, SRP72, SLC27A4, NKAIN4, NKIRAS1, QDPR, GAREM1, PATZ1, RBM22, BCS1L, COP1, CTSC, SUGP2, LGALS8, TACC3, ACADS, CARD19, EXTL3, FSTL1, WDR6, XDH, TNFRSF9, TYK2, RANBP10, RREB1, SRM, TRAF3IP2, EDF1, MBTD1, FSTL5, CD244, MED14, DNAJA1, CALML4, ZSWIM5, SREBF1, GSTP1, SYNCRIP, DCHS2, SH3GL3, FDFT1, EEF1B2, EFNB2, CRYM, ACOT13, TLR7, ZNF511, CLTA, NAE1, TCIRG1, IGFBP7, TRAF1, MPG, MRPS27, DRG2, RGS4, BAZ1A, CRY2, NT5C1B, GTF3C1, DNAJC15, AREL1, TTC19, P2RX4, MOCS3, RANBP1, NCK2, HDC, RSU1, HIF1AN, SLC25A15, KCTD3, C6orf52, SSBP3, PLA2G7, ABHD2, IL7R, HSP90AB1, CACNB4, PHF12, SUCO, NFAT5, CFH, CSF2, ATP6V1B1, ASPM, CXCL11, INPP4A, DAZAP1, FBXW7, ALDH9A1, CIRBP, NDUFAF5, EIF2B2, TRIM41, ADD2, SLA, TCF3, TYMS, XPO5, OSBPL11, EXOSC10, BCL2L1, BAZ1B, ORC6, PREB, PSD2, HK3, SPEN, MCM5, DGCR6, NSUN4, RPS2, SYNGR3, CD163, MED6, COPB2, C1QB, LAS1L, EXOC2, RBM26, CCDC12, SQSTM1, BANP, CUX1, DCTN6
Column: 1471-2164-7-49-S1.xls-Sheet1-Unnamed_11
Caption: complete annotation for all the sequences on the array is available as supplementary material (**Additional file 1**)  Additional File 1The file supp_mat.xls is an excel file which contains annotation information on the sequences present on the immune array and is available as supplementary material. An ArrayExpress file is available under accession number A-MEXP-307  Click here for file

Paper: PMC1440325
